Paper: PMC6086662
Source: Rummagene, which extracts columns of genes from supplementary tables. Genes are given as human symbols even where the study used another organism, and not in the table's order.

Column: elife-34595-supp1.xlsx-Summary_Table-Gene_Name
Caption: The target glycolytic proteins analyzed in this study and their characteristics are summarized in **Supplementary file 1**  Summary table showing analyzed glycolytic proteins, their characteristics, analysis types, quantitative interpretation of the results, and proposed mechanisms to restrict expression limits of glycolytic proteins
Genes (15): ADH1A ADH1B ADH1C ADH4 ADH5 ENO1 ENO2 HK1 HK2 PFKFB3 PFKM PGK1 PTK2B SLC5A5 TPI1
